Source: Rummagene, which extracts columns of genes from supplementary tables. Genes are given as human symbols even where the study used another organism, and not in the table's order.

Genes (14): GAPDH ERCC1 CLDN5 ICAM1 AIF1 MFSD2A SNAI2 GFAP PTPRC P2RY12 PECAM1 CD8A DLL4 TJP1
Column: 41419_2024_Article_7306.nxml-Table_2-Target

Genes (16): KDR SNAI2 ABCB1 TJP1 ERCC1 CLDN5 CDKN1A NOTCH1 CDH5 CDKN2A TNF MFSD2A ICAM1 DLL4 IL6 VEGFA
Column: 41419_2024_7306_MOESM9_ESM.xlsx-Sheet1-Supplementary_Table_2_FDR-corrected_values_of_multiplex_qPCR_on_shERCC1_and_NTC_cells

Paper: PMC11698980
